Paper: PMC8743255
Source: Rummagene, which extracts columns of genes from supplementary tables. Genes are given as human symbols even where the study used another organism, and not in the table's order.

Column: zr-43-1-52.nxml--H
Caption: studies have revealed the temperature range in which various Thermo-TRPs are activated in mammals (**Table 1**)  List of 10 thermo-TRPs and their temperature thresholds for activation#Hot-sensitiveTRPV1TRPV2TRPV3TRPV4TRPM subfamilyTRPM2TRPM4TRPM5Cold-sensitiveTRPC subfamilyTRPC5TRPA subfamilyTRPA1$
Genes (9): TRPA1, TRPC5, TRPM2, TRPM4, TRPM5, TRPV1, TRPV2, TRPV3, TRPV4
